Paper: PMC9112525
Source: Rummagene, which extracts columns of genes from supplementary tables. Genes are given as human symbols even where the study used another organism, and not in the table's order.

Column: 13059_2022_2681_MOESM2_ESM.xlsx-Table_S7-Table_S7_High-attribution_protein-coding_genes
Caption: dimensionality reduction and model training. We divided our dataset into training (8504 samples), validation (**2**)  Additional file 2 Supplementary Tables 1–16
Genes (1748): AAAS AADAT AAK1 AASDH ABCA2 ABCC10 ABCF1 ABCG1 ABCG2 ABHD11 ABHD16A ABRAXAS1 ABT1 ACAA1 ACACB ACAD10 ACAD8 ACADSB ACCS ACER2 ACOT9 ACP6 ACSS3 ACTB ACYP1 ACYP2 ADAM15 ADAM22 ADAMTS10 ADAMTS15 ADAMTS3 ADAMTS7 ADAP1 ADAP2 ADAT2 ADGRL2 ADIPOR2 ADORA2A ADPRM AEBP2 AFTPH AGPAT4 AGTRAP AHR AK3 AKAP5 AKAP9 AKR1B1 AKR1C1 AKR1E2 ALDH1A1 ALDH1A3 ALG11 ALG12 ALG13 ALG5 ALKBH6 ALPK3 AMBRA1 AMDHD1 ANAPC4 ANGPTL2 ANK3 ANKDD1A ANKRD10 ANKRD13A ANKRD29 ANKRD49 ANKRD50 ANKS3 ANKS4B ANXA5 AP1B1 AP3D1 AP4M1 AP5Z1 APBA1 APBB3 APC APOBEC3D APOBEC3F APPBP2 APTX ARAP1 ARF3 ARF4 ARFGAP2 ARFIP2 ARFRP1 ARGLU1 ARHGAP35 ARHGAP5 ARHGEF10 ARHGEF10L ARHGEF3 ARID1A ARID3C ARIH2 ARL10 ARL16 ARMC10 ARMC7 ARMCX1 ARMCX2 ARMH3 ARNT ARPC1B ARPP19 ARSL ASB18 ASB8 ASPA ASPH ASTE1 ASXL2 ATAD3B ATF6B ATF7 ATF7IP2 ATG2A ATG5 ATG7 ATL3 ATOSA ATP10D ATP11A ATP1B2 ATP2A2 ATP2B1 ATP5PD ATP6V0B ATP6V1D ATP6V1H ATXN7L1 AUP1 AZI2 B3GAT3 B3GNT7 BAHD1 BBS2 BBS4 BCAP31 BCAT1 BCKDK BCL9 BCL9L BCOR BCS1L BDH2 BEAN1 BEGAIN BET1 BICC1 BICRAL BIN1 BIRC2 BIVM BIVM-ERCC5 BLOC1S3 BLVRA BMP1 BMP6 BNIP3 BOD1 BRICD5 BRPF3 BTBD19 BTBD8 BUD23 BUD31 C11orf21 C12orf76 C14orf119 C1QTNF6 C1S C1orf122 C1orf35 C1orf52 C2orf68 C6orf47 C8orf33 C8orf76 CACNA1A CACNG6 CALB1 CALCOCO2 CALCRL CALN1 CAMK1D CAMK2D CAMKK2 CAPN10 CAPN2 CAPRIN2 CARD19 CARS2 CASP4 CASP6 CASTOR2 CAV2 CBFA2T3 CC2D1A CCAR1 CCDC122 CCDC14 CCDC142 CCDC149 CCDC50 CCDC57 CCDC97 CCER2 CCM2L CCND2 CCND3 CCNL1 CCNL2 CCS CCSAP CCSER1 CCT6A CCZ1B CD151 CD207 CD276 CD46 CD47 CD58 CDC16 CDC25B CDC37L1 CDH11 CDH17 CDH7 CDK20 CDK5RAP1 CDK6 CDKN1B CDON CENATAC CENPT CENPV CEP120 CEP250 CEP89 CERKL CERS5 CETN2 CFAP298 CFH CHAD CHCHD1 CHCHD2 CHD1 CHGB CHL1 CHML CHMP1B CHMP2A CHMP3 CHRM5 CHRNA7 CHST10 CHST11 CIAO3 CIPC CLASRP CLBA1 CLCN6 CLCN7 CLEC11A CLEC4A CLIP4 CLN5 CLSTN1 CMC1 CMIP CMSS1 CNEP1R1 CNIH3 CNIH4 CNNM2 CNNM3 CNNM4 CNOT2 COA1 COBLL1 COCH COG5 COL16A1 COL18A1 COL19A1 COL27A1 COL5A2 COMMD10 COMMD3 COPG1 COPS6 COPS8 COPS9 COX19 CPNE1 CPNE8 CPOX CPSF4 CPXM2 CRBN CREBBP CRLS1 CRMP1 CRY2 CRYZ CSAD CSGALNACT2 CSKMT CSTPP1 CTDSPL CTNNA1 CTNNAL1 CTNNB1 CTPS1 CTR9 CTSA CTSL CTSO CTTN CTU2 CUTA CYB561A3 CYB5B CYTH3 CZIB DAAM1 DAB2IP DAG1 DAGLB DAPK1 DAPK3 DBR1 DCAF11 DCAF16 DCAF4 DCAF7 DCBLD1 DCLK2 DCPH1 DCTD DCTN1 DCUN1D2 DCUN1D3 DCUN1D4 DCUN1D5 DDAH2 DDB1 DDIT3 DDTL DDX23 DDX24 DDX47 DDX54 DDX6 DDX60 DECR2 DENND11 DENND3 DGCR2 DGKD DGKZ DHFR2 DHPS DHRS7 DHX15 DIAPH2 DICER1 DIS3L DISP2 DIXDC1 DLG3 DLST DMAP1 DMC1 DMGDH DMPK DMRTC1 DNAAF10 DNAJC14 DNAJC19 DNAJC7 DNAJC8 DNLZ DNM3 DNTTIP1 DOCK5 DOLK DOT1L DPAGT1 DPH2 DPH7 DPM1 DPY19L3 DPYD DROSHA DSE DTWD1 DTWD2 DTX3 DUSP12 DUSP16 DUSP19 DUSP22 DVL2 DYNC1H1 DYNC2LI1 EBF4 EEF1AKMT1 EEF2K EFEMP2 EFNB1 EFS EHHADH EID2 EIF1B EIF3A EIF3I EIF3K EIF3M EIF4A3 ELK1 ELMO1 ELP3 ELP4 EMG1 EMILIN2 EML5 ENAH ENDOV ENGASE ENOX2 ENPP6 EP300 EPAS1 EPB41 EPB41L3 EPC1 EPC2 EPG5 EPHB1 EPS15L1 ERAP1 ERC1 ERCC1 ERCC2 ERMARD ERVK3-1 ESD ESR1 ESYT3 ETFBKMT ETNK1 ETV3 EVA1B EVC EVC2 EWSR1 EXO5 EXOC1 EXOC3L2 EXOC6 EXOSC8 EZHIP F10 F3 FAAP20 FADS1 FADS3 FAM111A FAM124B FAM156A FAM174B FAM184B FAM219A FAM221A FAM234B FAM3C FAM43A FAM9B FARP1 FARP2 FBH1 FBLN7 FBXO17 FBXO48 FBXO7 FCHSD2 FDX2 FERMT2 FGFR1OP2 FHIT FIGN FIS1 FKBP10 FLNB FLRT1 FLRT2 FLT3LG FLYWCH2 FMNL2 FNDC3B FNTA FOXD2 FOXJ2 FOXN3 FOXO4 FOXRED2 FRA10AC1 FRG1 FUCA1 FYRD1 GAB2 GAB3 GABBR1 GABPA GABPB2 GABRB3 GALC GARRE1 GATAD1 GATAD2A GBF1 GBGT1 GCA GCC1 GCFC2 GDAP2 GDNF GEMIN8 GET1 GET4 GFOD2 GGCX GGT7 GIMAP7 GIMAP8 GIT2 GLA GLCE GLIS3 GLMN GLYR1 GMEB1 GNA11 GNA13 GNAO1 GNB1L GNB4 GNPTG GOLGA4 GOLGA8B GOLGA8N GOSR1 GP1BA GPAT4 GPLD1 GPM6B GPR35 GRAMD1A GRB14 GRHPR GRK7 GSAP GSDME GSE1 GSK3B GSN GSTT2B GTF2E1 GTF2F2 GTF3A GTF3C4 GTPBP1 GTPBP3 GTPBP6 HAAO HACD1 HACD2 HAGHL HARS1 HAUS4 HAUS7 HDAC5 HEBP1 HEBP2 HEMK1 HERC4 HEXD HGFAC HIF1AN HIKESHI HINFP HIPK1 HIRA HIVEP1 HIVEP2 HMCES HMG20A HMGB1 HNF1A HNRNPM HNRNPUL1 HOGA1 HOOK3 HPSE2 HRG HS2ST1 HSBP1L1 HSCB HSD17B14 HSF4 HSFX1 HSPA12A HSPBAP1 HTATSF1 HTN3 HYAL1 HYCC1 IFFO1 IFI27L1 IFRD1 IFT140 IFT20 IFT25 IFT43 IFT52 IGF1 IGSF8 IL17RC ILK ILKAP ILRUN IMPDH1 ING4 INKA2 INO80D INPP5A INPPL1 INSR INTS10 INTS3 INTS6L IRF2 IRF3 IRGQ IRS2 ITFG1 ITPA ITPR2 ITPRID2 ITSN1 JADE1 JAK1 JMJD1C KANSL1L KANTR KAT6A KAT6B KAT7 KATNIP KBTBD2 KBTBD4 KBTBD7 KCNJ11 KCNJ12 KCNN1 KCTD9 KDM1A KDM2B KDM3B KDM6B KDM8 KEAP1 KHDC1 KHK KHSRP KIAA0753 KIAA1549 KIAA1671 KIAA1958 KIF13A KIF20B KIF21A KIF2A KIF7 KIFBP KIFC3 KIN KIR3DL2 KLF4 KLF7 KLHL25 KLHL27 KMT2D KMT5B KRABD2 KRABD4 KTN1 KYAT1 L3HYPDH L3MBTL3 LAMB1 LAMTOR2 LARGE1 LBR LCMT2 LCN15 LDB1 LDHB LDLRAP1 LEO1 LEPR LEPROT LGALS8 LIMA1 LIN37 LMBR1L LMF1 LMO4 LPIN3 LPXN LRIG3 LRP5 LRRC42 LRRK2 LSM1 LSM10 LSM5 LSM8 LTBR LTO1 LUC7L LXN LYRM4 LYRM7 LZTR1 MACF1 MACROD2 MAFK MAGOH MALSU1 MAML3 MAN2C1 MAP2K5 MAP3K7 MAP4K4 MAPK1 MARCHF8 MARCHF9 MARK3 MASP1 MASP2 MAST3 MAU2 MAX MAZ MBIP MBLAC2 MBOAT7 MBP MBTPS1 MCM5 MCM9 MCUB MDGA1 MDM4 MEAK7 MED1 MED10 MED13L MED27 MED31 MEF2D MEGF9 METTL13 METTL17 METTL5 MFAP1 MFSD11 MFSD12 MFSD6 MGAT5 MGST3 MICAL3 MICOS10 MID2 MIEF2 MIF4GD MIGA2 MIIP MINDY1 MINDY4 MIPEP MIS12 MIXL1 MLANA MLH3 MLYCD MMAA MMP28 MNAT1 MOB1B MOB3B MOK MORN4 MOSPD1 MPV17 MPV17L MRFAP1L2 MRGBP MRNIP MROH1 MRPL20 MRPL22 MRPL32 MRPL33 MRPL55 MRPS17 MRPS21 MRPS25 MRPS6 MRRF MSANTD3 MSANTD4 MSH3 MSL2 MSN MTAP MTCH1 MTCL2 MTCP1 MTERF4 MTFR1L MTHFD2L MTMR10 MTMR2 MTRF1 MTUS1 MVB12B MX1 MXD3 MYC MYH9 MYLIP MYLK3 MYO18A MYO1C MYO1F MYO7A MYORG MYSM1 NAA10 NAA25 NAA60 NAE1 NAGA NAIF1 NANP NAPG NAT14 NBAS NBR1 NCOA1 NCOA2 NCOA5 NCOA6 NCR1 NCS1 NDN NDOR1 NDUFAF5 NDUFAF6 NDUFS5 NEDD8 NEIL1 NEK1 NEK7 NELFCD NEMP1 NEURL4 NFAT5 NFATC3 NFIB NFIC NFIX NFKBIL1 NHS NINL NIPSNAP2 NIT2 NKX3-1 NME2 NME6 NME7 NMNAT2 NMRAL1 NMRK2 NMT2 NNMT NOL3 NOM1 NOP2 NOTCH2 NPAS2 NPHP3 NPRL2 NPTN NPTX2 NR2C1 NR2C2AP NR5A2 NRIP2 NSF NSMAF NSMCE2 NSMF NSUN3 NSUN5 NTF3 NUDC NUDT17 NUDT7 NUGGC NUMBL NUP42 NUP43 NUP54 NUP62 NUPR1 NUTF2 NXPE3 OAS3 OAZ1 OAZ2 OBSL1 OFD1 OGDH OLFML1 OLFML2A OPA3 OPRD1 OPTN ORC4 OSBPL11 OSBPL3 OSBPL7 OSGEP OTUD1 OTUD6B OTUD7B OXTR P2RY11 P3H1 PABIR3 PABPC1L PABPC4 PABPN1 PACS2 PAFAH2 PALB2 PALS2 PAM16 PAN3 PANK1 PANK2 PANK3 PANK4 PAPLN PAQR6 PARD3 PARG PARP16 PARP4 PARP6 PARP8 PARVB PARVG PATJ PAXBP1 PAXIP1 PBRM1 PCBD2 PCBP4 PCDH7 PCDHA4 PCED1A PCID2 PCNP PCNT PCSK6 PCYOX1 PCYT1A PDCD2 PDCD5 PDCL PDGFA PDGFC PDGFRA PDK2 PDLIM2 PDRG1 PELP1 PER2 PFDN6 PFN2 PHACTR1 PHAX PHF11 PHF14 PHF19 PHF2 PHF20L1 PI4KB PIAS1 PICALM PIDD1 PIEZO1 PIGG PIGH PIGS PIGX PIK3CD PILRB PIP4K2A PIWIL4 PKD2 PKDCC PKNOX1 PLAGL1 PLBD2 PLCG1 PLD4 PLEKHA5 PLEKHA8 PLEKHF1 PLEKHH2 PLIN2 PLIN5 PLK5 PLPPR4 PLXDC2 PLXNA2 PMPCA PMPCB PNCK PNKP POLDIP3 POLE POLE4 POLH POLI POLR2A POLR2G POLR2H POMGNT1 POMT2 PON2 POP1 POP5 POPDC2 POTEF POU3F2 PPAN-P2RY11 PPCS PPFIBP1 PPIE PPIH PPIP5K1 PPM1D PPM1M PPOX PPP1R10 PPP1R35 PPP1R9B PPP2R5D PPWD1 PRAG1 PRAM1 PRDM10 PRDM14 PRELID3A PREP PRIMPOL PRKAA2 PRKCH PRKN PRKRA PRLR PRMT1 PRMT9 PRNP PRPF31 PRPF39 PRR12 PRR14L PRRT3 PSMA7 PSMB4 PSMD5 PSME2 PSMG3 PSMG4 PTAR1 PTBP2 PTCD1 PTCD2 PTCD3 PTGFRN PTOV1 PTPN12 PTPN14 PTPN23 PTPN4 PTRH1 PTS PTTG1IP PUM2 PUSL1 PWWP2A PXDC1 PYDC1 QPCT QRICH1 QSER1 QTGAL QTRT1 RAB11FIP2 RAB31 RAB34 RAB35 RAB3GAP1 RAB40B RAB5B RABEP1 RABGAP1L RABGGTB RAD51B RAP1B RAP1GAP2 RAP2C RAPGEF1 RAPGEF3 RAPGEF6 RARS1 RASSF4 RAVER1 RBFOX2 RBM14-RBM4 RBM17 RBM23 RBM28 RBM42 RBM4B RBM6 RBMS2 RBPJ RCBTB1 RCN3 RDH10 RDH11 RDX RER1 RETSAT REX1BD REXO2 RFNG RFX7 RGMB RGS7BP RGS9 RHBDF1 RHOQ RHOU RHPN1 RIC1 RIC3 RIC8B RILPL1 RILPL2 RIPK2 RIPOR3 RITA1 RMI1 RMND5A RNASE1 RNASE10 RNASEH2B RNASEK RNF103 RNF125 RNF13 RNF185 RNF19A RNF20 RNF215 RNF217 RNF24 RNF25 RNF40 RO60 ROMO1 ROR1 RP1L1 RP9 RPAIN RPE RPL14 RPL21 RPL32 RPRD1A RPRD2 RPS17 RPS6KA5 RPS7 RPSA RRAGA RRAGC RRP8 RSAD1 RSPRY1 RTF1 RTL10 RTL8A RUFY3 RWDD1 RXRA RYK S100A13 S100A6 S100B SAMD14 SAMD4B SAMM50 SANBR SAP30 SAP30L SAR1B SARNP SART3 SAT2 SATB1 SATB2 SCAP SCARB2 SCARF2 SCMH1 SCML1 SCO1 SCPEP1 SCRN3 SDCCAG8 SDF2 SDHAF1 SEC14L1 SEC16A SEC22B SEC24C SEC61A2 SEC61G SEL1L SEMA3D SEMA3G SEMA4G SENP5 SEPTIN1 SERPING1 SESTD1 SETD4 SETD6 SETDB2 SETMAR SF3A1 SF3B4 SFT2D1 SFXN1 SFXN2 SFXN5 SGK3 SGMS1 SGPP1 SGSH SGSM1 SH2D6 SH3GLB2 SHC2 SHFL SHISAL2B SHOX SIDT2 SIGLEC8 SIK2 SIN3A SIPA1 SIRT6 SLC12A3 SLC16A10 SLC17A5 SLC19A2 SLC22A3 SLC23A1 SLC24A1 SLC24A4 SLC25A18 SLC25A21 SLC25A26 SLC25A29 SLC25A37 SLC25A42 SLC26A11 SLC26A5 SLC30A4 SLC30A7 SLC31A1 SLC35A3 SLC35F2 SLC35F5 SLC36A4 SLC38A10 SLC39A1 SLC39A4 SLC43A3 SLC4A2 SLC4A4 SLC4A7 SLC51A SLC5A5 SLC67A2 SLC7A14 SLC7A6 SLC8B1 SLC9A5 SLF1 SMAD1 SMAP2 SMARCA1 SMARCA2 SMARCB1 SMARCC2 SMARCD2 SMARCD3 SMC1A SMC3 SMG8 SMIM20 SMIM29 SMN1 SMS SNF8 SNRK SNRPA SNRPA1 SNRPD2 SNRPN SNX1 SNX15 SNX5 SNX9 SOAT1 SOCS6 SP1 SP100 SP2 SPAG7 SPATS2 SPATS2L SPCS2 SPECC1 SPECC1L SPHK1 SPIB SPN SPRY2 SPTLC1 SRBD1 SRCAP SRGAP1 SS18L2 SSBP1 SSRP1 SSTR2 ST3GAL6 ST8SIA6 STAG1 STARD13 STARD3 STARD3NL STAT5B STIM1 STK10 STK11IP STK3 STK32C STK36 STMND1 STOML1 STX10 STX18 STX1A STX2 SUFU SUGT1 SUMF2 SUN2 SUPT7L SUSD2 SYDE1 SYNRG SYT2 TAF10 TAF4 TAF5 TAF5L TAFAZZIN TANC2 TANGO6 TAOK2 TATDN1 TBC1D10A TBC1D14 TBC1D25 TBCB TBKBP1 TBX19 TCEAL9 TCEANC TCF12 TCF25 TCF7L2 TCIRG1 TCL1A TCP11L1 TDP2 TENT2 TESK2 TEX2 TEX261 TFG TFPT TGDS TGIF1 THADA THAP3 THOC5 THUMPD2 THYN1 TIGD2 TIMM44 TIPE3 TIRAP TJAP1 TLCD5 TLE1 TLL1 TLR2 TM2D1 TM4SF18 TMA7 TMCC1 TMCC3 TMED4 TMEM126A TMEM126B TMEM131 TMEM132B TMEM138 TMEM147 TMEM14B TMEM14C TMEM150A TMEM165 TMEM170A TMEM170B TMEM177 TMEM192 TMEM208 TMEM214 TMEM222 TMEM223 TMEM234 TMEM243 TMEM267 TMEM278 TMEM42 TMEM86B TMT1A TMTC2 TMTC3 TNFRSF10B TNFRSF1A TNKS2 TOGARAM1 TP53I13 TPD52L2 TPGS1 TPM4 TRABD2B TRAF1 TRAK1 TRANK1 TRAPPC10 TRAPPC3 TRAPPC9 TRIB2 TRIM26 TRIM27 TRIM41 TRIM52 TRIM55 TRIM62 TRIO TRIP6 TRIT1 TRMT1 TRMT112 TRMT61A TRMU TRNAU1AP TRNT1 TSFM TSPAN17 TSPAN18 TSPAN31 TSPAN9 TSPOAP1 TSPYL1 TTC19 TTC38 TTC4 TTLL3 TULP1 TUNAR TUT1 TWIST1 TXNDC11 TXNDC16 TXNL4B TYW3 TYW5 U2AF1L4 U2SURP UBA3 UBA6 UBAC2 UBAP1L UBE2E1 UBE2G2 UBE2L3 UBE2Q2 UBE3A UBL5 UBP1 UBR2 UBTF UCKL1 UCN UGGT1 UGGT2 UHRF2 UNC13B UPB1 UPF1 UPF3A UQCRH UROD USB1 USF1 USF3 USH1C USP10 USP24 USP27X USP40 USP51 UTP11 UTP14C UTP6 VANGL1 VGLL4 VIM VIPR2 VNN1 VPS33A VPS45 VPS4B VPS51 VPS52 VWA7 VWC2 WAC WAPL WASF3 WASHC2C WASHC4 WBP4 WDFY3 WDR11 WDR13 WDR19 WDR31 WDR41 WDR45 WDR6 WDR7 WDR73 WDR83OS WFIKKN2 WHR1 WHRN WNT2B WRAP73 WSB1 WTIP WWC2 WWP1 XYLT2 YAP1 YIF1B YJU2B YLPM1 YY1AP1 ZBTB24 ZBTB3 ZBTB38 ZBTB39 ZBTB49 ZC3H18 ZC3H4 ZC3H7A ZC4H2 ZDHHC1 ZDHHC14 ZDHHC17 ZDHHC21 ZFAND2A ZFAND2B ZFP28 ZFP64 ZFP69 ZFYVE9 ZGLP1 ZGPAT ZHX2 ZMAT1 ZMAT3 ZMAT5 ZMYM2 ZMYM6 ZNF112 ZNF12 ZNF121 ZNF14 ZNF16 ZNF160 ZNF174 ZNF2 ZNF200 ZNF223 ZNF224 ZNF226 ZNF230 ZNF251 ZNF253 ZNF28 ZNF319 ZNF32 ZNF326 ZNF331 ZNF33B ZNF354B ZNF366 ZNF394 ZNF407 ZNF408 ZNF41 ZNF419 ZNF430 ZNF443 ZNF444 ZNF446 ZNF45 ZNF460 ZNF502 ZNF503 ZNF518B ZNF529 ZNF556 ZNF558 ZNF572 ZNF575 ZNF577 ZNF579 ZNF580 ZNF581 ZNF592 ZNF611 ZNF616 ZNF619 ZNF621 ZNF624 ZNF630 ZNF639 ZNF655 ZNF662 ZNF667 ZNF669 ZNF670 ZNF674 ZNF687 ZNF70 ZNF717 ZNF718 ZNF736 ZNF738 ZNF747 ZNF76 ZNF773 ZNF774 ZNF783 ZNF786 ZNF789 ZNF79 ZNF8 ZNF816 ZNF84 ZNF845 ZNF862 ZNF875 ZNF880 ZNG1E ZNHIT1 ZNRF3 ZP2 ZRANB1 ZRANB2 ZRSR2 ZSCAN18 ZSWIM5 ZSWIM7 ZXDA ZXDC ZYX ZZZ3

Column: 13059_2022_2681_MOESM2_ESM.xlsx-Table_S10-Table_S10_Neutral-attribution_protein-coding_genes
Caption: dimensionality reduction and model training. We divided our dataset into training (8504 samples), validation (**2**)  Additional file 2 Supplementary Tables 1–16
Genes (998): ABCA4 ABCG4 ABI1 ACOT12 ACTRT1 ADAM2 ADAM30 ADAMTS16 ADCY10 ADCYAP1R1 ADGRG7 ADO AGT AHSG ALAS2 ALCAM ALKAL1 ALKBH7 AMELX AMY1B AMY2A ANKAR ANKRD60 ANKS1B AP3S2 APCS APLN APOA4 APOBEC2 APOL4 AQP12A ARL14EPL ARLN ARPC1A ARPP21 ASB17 ASIC5 ASXL3 ATG9B ATP1B1 ATP23 ATP2C2 ATXN3L B3GNT3 BCAS1 BEST3 BPY2 BSPH1 BSX BTNL3 C11orf65 C12orf60 C12orf71 C17orf67 C1orf185 C1orf74 C1orf94 C20orf141 C20orf173 C2orf80 C3orf85 C4A C4orf17 C7orf33 C9orf57 CA14 CABP5 CAGE1 CAPSL CASP5 CBLL2 CCDC150 CCDC167 CCDC179 CCDC190 CCDC195 CCDC196 CCDC197 CCDC42 CCDC54 CCDC60 CCDC63 CCDC7 CCDC87 CCDC89 CCER1 CCIN CCL11 CCL20 CCN1 CD200R1L CD3D CD79A CDC14C CDCA2 CDKL2 CDKN2A CDO1 CDRT15L2 CDT1 CDY2A CEACAM18 CENPB CENPS-CORT CFAP251 CFAP300 CFHR2 CGB8 CGN CHAC1 CHAC2 CHD7 CIB4 CIMAP3 CIMIP2A CIMIP4 CIMIP7 CLC CLCNKB CLDN22 CLDN25 CLDN8 CLPS CLPSL2 CMTM2 CNBD1 CNDP2 CNGA3 CNTF CNTNAP5 COX8C CPTP CR2 CRB1 CRB3 CRCT1 CREB3L4 CRH CRISP1 CRISP3 CRYAA CRYBA2 CRYGC CRYGD CSH1 CSN3 CSNK1A1L CST11 CST5 CST8 CST9L CT45A8 CT45A9 CT47A11 CT47A12 CT47B1 CT47C1 CT83 CTAG1B CTAGE15 CTAGE9 CTNND2 CTRB2 CTRC CTSD CTXN2 CXCL10 CYP11A1 CYP26C1 CYP4Z1 DBF4 DCAF4L2 DCSTAMP DDI2 DDT DEFA1B DEFB104B DEFB110 DEFB112 DEFB113 DEFB115 DEFB116 DEFB118 DEFB121 DEFB123 DEFB125 DEFB130B DEFB131A DEFB132 DEFB134 DEFB135 DLEC1 DLK1 DLL4 DMP1 DMRT1 DMRTA2 DNAI3 DOC2A DPEP2NB DPEP3 DRC2 DRD3 DRG1 DSG1 DSPP DUSP21 DUSP23 DYTN EBLN1 EDDM3B EDN3 EFCAB5 EFHB EGFL6 EIF1AY EIF4E1B ELOA2 EME1 ENO1 ENTPD3 EPHA8 ERCC6L ERICH6B ERVV-1 ESX1 ETDC EVX2 F13B FABP6 FAM163B FAM170B FAM237A FAM240A FAM47A FAM47B FAM81B FANCA FBXO39 FBXW10B FCRL3 FGF3 FGF4 FLACC1 FMOD FOXD4L1 FOXD4L5 FOXH1 FOXL2 FOXL3 FREM1 FSHB FUNDC2 GABRA5 GAGE12E GALR3 GATA3 GFRA4 GGTLC1 GHSR GJA10 GJB2 GJE1 GLT6D1 GLYATL3 GMEB2 GML GNAT1 GNGT1 GOLGA6A GOLGA6D GOLGA6L1 GOLGA6L2 GOLGA8M GOLGA8O GP1BB GP2 GPHB5 GPR101 GPR139 GPR148 GPR151 GPR158 GPR174 GPR20 GPR33 GPR78 GPRC5A GPX4 GRHL1 GRM3 GRP GRXCR2 GSC2 GSTT4 GSX1 GTSF1L GUCA1C GUCY2D GYG2 GZMA GZMH H1-1 H1-8 H2AC1 H2AC13 H2AL3 H2AP H2BC14 H3C11 H4C7 HAPLN4 HCN4 HDGFL1 HEMGN HHIPL2 HILPDA HMGB4 HMMR HNF4G HOXD11 HS3ST4 HSD17B10 HSPB1 HTR3D HTR7 ID3 IDI2 IFNA10 IFNA17 IFNA4 IFNA8 IFNE IGFBP1 IGLL5 IL17A IL21 IL31 IL4 IL5 IL9R INSIG1 IQCF1 IQCJ IQGAP3 ISL2 ISX ITPRID1 IVNS1ABP IZUMO3 JUNB KARS1 KCNA10 KCNK1 KCNK18 KCNK9 KCNMB2 KCP KDELR2 KHDC3L KIR2DL1 KISS1 KLHL1 KLRC4 KNCN KRT12 KRT19 KRT222 KRT6A KRT6B KRT72 KRT82 KRT86 KRT9 KRTAP1-1 KRTAP1-5 KRTAP10-4 KRTAP10-5 KRTAP10-6 KRTAP10-9 KRTAP12-1 KRTAP12-3 KRTAP13-4 KRTAP15-1 KRTAP17-1 KRTAP19-1 KRTAP19-4 KRTAP19-5 KRTAP19-6 KRTAP2-2 KRTAP20-1 KRTAP21-2 KRTAP21-3 KRTAP22-1 KRTAP25-1 KRTAP3-1 KRTAP4-1 KRTAP4-12 KRTAP4-16 KRTAP4-8 KRTAP5-2 KRTAP6-2 KRTAP9-9 KSR2 KY LACRT LALBA LBX1 LCE3A LCE3B LCE4A LCN1 LECT2 LEUTX LGALS12 LGALS13 LHB LHFPL7 LHX2 LIAT1 LOC102724428 LOC102725191 LRIT1 LRP11 LRRC30 LRRC31 LRRC43 LRRC53 LRRC72 LTB4R LYPD4 LYZL1 LYZL6 MAGEA1 MAGEA11 MAGEA9B MAGEC3 MAP2K3 MAP4K2 MARCHF11 MARCKSL1 MBD3L5 MBL2 MC3R MC5R MDFI MDH1B MEP1A METTL21C MFRP MIPOL1 MMP20 MNT MOGAT2 MORC1 MOS MPZ MROH2A MROH2B MS4A12 MS4A13 MS4A14 MS4A18 MSGN1 MT4 MTNAP1 MUC3A MUC6 MYBPH MYF5 MYLK4 NACA2 NDEL1 NECTIN4 NEFM NEUROG1 NKX1-1 NMBR NME1-NME2 NOBOX NOSIP NOX3 NPVF NPY4R NR0B2 NRG4 NSMCE1 NUDT4 NUTM2E NUTM2F NXPE2 NXPH2 OC90 OCRL OCSTAMP ODF1 OLFM4 OLIG2 OLIG3 OOSP2 OOSP4B OPN5 OR10A2 OR10A4 OR10A6 OR10A7 OR10AG1 OR10D3 OR10G4 OR10G6 OR10G7 OR10G8 OR10G9 OR10H1 OR10H3 OR10H4 OR10H5 OR10J1 OR10K1 OR10K2 OR10R2 OR10S1 OR10W1 OR10Z1 OR11A1 OR11G2 OR11H1 OR11H12 OR11H2 OR11H6 OR11L1 OR12D2 OR13C2 OR13C3 OR13C4 OR13C8 OR13C9 OR13F1 OR14C36 OR14I1 OR14J1 OR1A1 OR1A2 OR1B1 OR1D2 OR1I1 OR1S2 OR2A12 OR2A42 OR2A5 OR2AE1 OR2AG1 OR2AG2 OR2AJ1 OR2AP1 OR2AT4 OR2B11 OR2B3 OR2F1 OR2G3 OR2G6 OR2H1 OR2H2 OR2J1 OR2L2 OR2L8 OR2M2 OR2M3 OR2M4 OR2M5 OR2S2 OR2T1 OR2T11 OR2T29 OR2T4 OR2T5 OR2V1 OR2V2 OR2W1 OR2Z1 OR3A3 OR4A15 OR4A47 OR4C11 OR4C13 OR4C5 OR4D1 OR4D11 OR4D2 OR4D9 OR4E1 OR4E2 OR4F5 OR4K1 OR4K13 OR4K17 OR4K2 OR4L1 OR4M2 OR4N2 OR4N5 OR4P4 OR4Q3 OR4S1 OR4S2 OR51A2 OR51A4 OR51A7 OR51D1 OR51G1 OR51G2 OR51I1 OR51I2 OR51S1 OR51T1 OR51V1 OR52B2 OR52D1 OR52E4 OR52H1 OR52J3 OR52K1 OR52K2 OR52M1 OR52N2 OR52N4 OR52N5 OR52R1 OR56A1 OR56A4 OR56A5 OR5A1 OR5AC2 OR5AK2 OR5AP2 OR5AR1 OR5AS1 OR5AU1 OR5B17 OR5B3 OR5D13 OR5D18 OR5H1 OR5H15 OR5H2 OR5I1 OR5K1 OR5L1 OR5L2 OR5M1 OR5M3 OR5M8 OR5M9 OR5P2 OR5P3 OR5T1 OR5T2 OR5W2 OR6B3 OR6C4 OR6C65 OR6C74 OR6C75 OR6C76 OR6K2 OR6K6 OR6N2 OR6P1 OR6Q1 OR6V1 OR6X1 OR6Y1 OR7A10 OR7A17 OR7C2 OR7E24 OR7G1 OR7G2 OR7G3 OR8A1 OR8B12 OR8B8 OR8D1 OR8D2 OR8G1 OR8G5 OR8J1 OR8J3 OR8K5 OR8U3 OR9A2 OR9A4 OR9K2 OR9Q2 OTOR OTX1 PABPC3 PADI1 PAF1 PATE3 PAX9 PCDH10 PCNA PDSS1 PDYN PF4V1 PFKFB1 PGK2 PIMREG PIP PLA2G12B PLA2G2E PLEKHD1 PLN PLPPR5 PMM2 PNP PNPO POLB POTEB2 POTEJ POU4F2 PPARGC1A PPIAL4H PPP1R2B PPP1R2C PPP1R42 PRAMEF1 PRAMEF10 PRAMEF11 PRAMEF13 PRAMEF14 PRAMEF15 PRAMEF19 PRAMEF2 PRAMEF26 PRAMEF33 PRAMEF6 PRAMEF8 PRDM13 PRKACG PRLH PRMT8 PRODH2 PRPSAP2 PRR23B PRR32 PRSS22 PRTN3 PRXL2A PSG1 PSG11 PSMC5 PSME4 PVALEF PYDC2 PYM1 RABL6 RAD21L1 RAP1GAP RASA4B RBKS RBMXL3 RBMY1E RBMY1F RD3L REEP6 RETNLB RFPL1 RFPL4B RGS21 RHOXF2 RNASE9 RNF151 RNF175 RNH1 ROPN1B ROPN1L ROS1 RP1 RPL10L RPS4Y2 RSL1D1 RTL1 RTP1 RTP2 RUNX1T1 RUVBL2 S100G SACK1H SAXO4 SBK2 SCGB1D1 SCGB1D4 SCGB2A2 SCIN SCN10A SCRT1 SCRT2 SDC1 SERF1B SERPINA9 SERPINB1 SERPINB11 SETSIP SEZ6L SH3BGRL3 SH3TC2 SHISA7 SIGLECL1 SIK1 SKOR1 SLC15A5 SLC16A3 SLC17A1 SLC17A2 SLC17A4 SLC17A6 SLC22A16 SLC22A6 SLC22A8 SLC25A10 SLC26A3 SLC26A7 SLC32A1 SLC35G3 SLC38A8 SLC47A2 SLC6A13 SLC6A18 SLC6A5 SLCO1B3 SLCO1B3-SLCO1B7 SLCO6A1 SLFNL1 SMC4 SMIM21 SMR3A SOX10 SOX14 SPACA5 SPAM1 SPANXD SPANXN2 SPANXN5 SPATA22 SPATA3 SPATA31A6 SPATA31D4 SPATA31F1 SPATS1 SPDYE9 SPEM1 SPINK14 SPINT3 SPINT4 SPMIP9 SPO11 SPRR1B SPZ1 SSMEM1 SSPN SSU72L6 SSUH2 SSX3 STARD6 STATH STPG4 STRC SULT1C3 SYTL5 TAAR1 TAAR2 TAAR5 TAAR6 TAAR9 TAS1R2 TAS2R16 TAS2R39 TAS2R42 TAS2R7 TBATA TBC1D21 TBC1D28 TBC1D3D TBX22 TCEAL8 TCP11X1 TDRD15 TECTB TEDC2 TEKT4 TEKTIP1 TEX13A TEX19 TEX47 TEX50 TEX55 TG TGIF2LX TGIF2LY THY1 TIMD4 TINAG TIPIN TM4SF20 TM4SF5 TMC1 TMCO2 TMEM171 TMEM178B TMEM191B TMEM225 TMEM235 TMEM244 TMEM275 TMEM35B TMEM82 TMPRSS11A TMPRSS11E TMPRSS4 TMX1 TNP2 TP53TG3B TPRX1 TPTE TREML4 TRIM31 TRIM36 TRIM40 TRIM43B TRIM48 TRIM49B TRIM49D1 TRIM49D2 TRIM6-TRIM34 TRIM64C TRIM77 TRPC4 TSACC TSBP1 TSPAN10 TSPY1 TSPY2 TTC23L TTLL8 TTYH3 TUBG1 TULP2 TXN2 TYMP UBE2L5 UBE2T UBTFL1 UGT1A8 UGT2A3 UGT2B28 UMOD UMODL1 UNC5D UPK2 USP17L10 USP17L13 USP17L17 USP17L19 USP17L22 USP17L3 USP17L5 USP17L8 USP50 VCX2 VHLL VPREB1 VSIG2 WDR93 WFDC10A WFDC11 WFDC9 WWC1 XKR6 YBEY YBX1 ZACN ZAR1 ZAR1L ZBBX ZIC3 ZNF143 ZNF475 ZNF519 ZNF560 ZNF665 ZNF679 ZNF705B ZNF705G ZNF804B ZNF98 ZPBP
